Paper: PMC11471205
Source: Rummagene, which extracts columns of genes from supplementary tables. Genes are given as human symbols even where the study used another organism, and not in the table's order.

Column: mmc1.xlsx-Sheet1-Supplementary_Table_1_A_total_of_314_genes_related_to_ERS_and_cuproptosis
Genes (312): ABCA7, ACADVL, ADD1, AGR2, AIFM1, ALOX15, ALOX5, AMFR, ANKS4B, ANKZF1, APAF1, AQP11, ARFGAP1, ASNS, ATF3, ATF4, ATF6, ATF6B, ATG10, ATP2A1, ATP2A2, ATP2A3, ATP6V0D1, ATP7A, ATP7B, ATXN3, AUP1, BAG6, BAK1, BAX, BBC3, BCAP31, BCL2, BCL2L1, BCL2L11, BFAR, BHLHA15, BOK, BRSK2, CALR, CALR3, CANX, CASP4, CAV1, CCDC47, CCL2, CCND1, CDK5RAP3, CDKN2A, CEBPB, CERT1, CFTR, CHAC1, CLGN, CLU, COPS5, CREB3, CREB3L1, CREB3L2, CREB3L3, CREB3L4, CREBRF, CTDSP2, CTH, CUL7, CXCL8, CXXC1, DAB2IP, DBT, DCTN1, DDIT3, DDRGK1, DDX11, DDX3X, DERL1, DERL2, DERL3, DLAT, DLD, DLST, DNAJB11, DNAJB12, DNAJB14, DNAJB2, DNAJB9, DNAJC10, DNAJC18, DNAJC3, ECPAS, EDEM1, EDEM2, EDEM3, EEF2, EIF2AK3, EIF2AK4, EIF2B5, EIF2S1, EIF4G1, EP300, ERLEC1, ERLIN1, ERLIN2, ERMP1, ERN1, ERN2, ERO1A, ERP27, ERP29, ERP44, EXTL1, EXTL2, EXTL3, FAF2, FBXO17, FBXO2, FBXO27, FBXO44, FBXO6, FCGR2B, FDX1, FGF21, FICD, FKBP14, FLOT1, FOXRED2, GCSH, GET3, GET4, GFPT1, GLS, GORASP2, GOSR2, GRINA, GSK3A, GSK3B, HDGF, HERPUD1, HERPUD2, HM13, HSP90B1, HSPA1A, HSPA5, HYOU1, IGFBP1, ITPR1, JKAMP, JUN, KDELR3, KLHDC3, LIAS, LIPT1, LIPT2, LMNA, LPCAT3, LRRK2, MAGEA3, MAN1A1, MAN1B1, MANF, MAP3K5, MARCHF6, MBTPS1, MBTPS2, MTF1, MYDGF, NCCRP1, NCK1, NCK2, NFE2L2, NHLRC1, NIBAN1, NLRP3, NPLOC4, NR1H2, NR1H3, NRBF2, NUPR1, OPA1, OS9, P4HB, PARK7, PARP16, PDHA1, PDHB, PDIA2, PDIA3, PDIA4, PDIA5, PDIA6, PDX1, PIGBOS1, PIK3R1, PIK3R2, PLA2G4B, PMAIP1, PML, POMT2, PPP1R15A, PPP1R15B, PPP2CB, PPP2R5B, PREB, PRKN, PSMC6, PTPN1, PTPN2, RACK1, RASGRF1, RASGRF2, RCN3, RHBDD1, RHBDD2, RNF103, RNF121, RNF139, RNF175, RNF183, RNF185, RNF186, RNF5, RNFT1, SCAMP5, SDF2L1, SEC16A, SEC31A, SEC61B, SEL1L, SEL1L2, SELENOK, SELENOS, SERINC3, SERP1, SERP2, SESN2, SGTA, SGTB, SHC1, SIRT1, SLC31A1, SRPRA, SRPRB, SRPX, SSR1, STT3B, STUB1, SULT1A3, SULT1A4, SVIP, SYVN1, TARDBP, TATDN2, TBL2, THBS1, THBS4, TLN1, TMBIM6, TMCO1, TMED2, TMEM117, TMEM129, TMEM259, TMEM33, TMEM67, TMTC3, TMTC4, TMUB1, TMUB2, TMX1, TNFRSF10B, TOR1A, TP53, TPP1, TRAF2, TRIB3, TRIM13, TRIM25, TSPYL2, TTC23L, TXNDC12, UBA5, UBAC2, UBE2G2, UBE2J1, UBE2J2, UBE2K, UBE4A, UBE4B, UBQLN1, UBQLN2, UBXN1, UBXN4, UBXN6, UBXN8, UFC1, UFD1, UFL1, UFM1, UGGT1, UGGT2, UMOD, USP13, USP14, USP19, USP25, VAPB, VCP, WFS1, WIPI1, XBP1, YIF1A, YOD1, ZBTB17
